Gene lists read by software from the paper's tables and supplementary files (Rummagene). Names were converted to human gene symbols, whatever the organism studied; row order is not kept.

Genes (5): CRP ESR1 IL2 IL5 IL6
Column: CRJ2018-8740491.nxml--Unnamed_0

Paper: PMC6180967
